Source: Rummagene, which extracts columns of genes from supplementary tables. Genes are given as human symbols even where the study used another organism, and not in the table's order.

Genes (649): HS3ST1, VAMP5, NOTCH1, FLT4, GBE1, ZDHHC3, ISG20, E2F2, HLX, CCDC69, SECTM1, RGS3, TRIM22, WASF3, RXRA, ANG, SEL1L3, PLA2R1, TNFRSF1A, TMEM200A, TRNP1, PSMB9, KLF15, MMP17, KCTD17, GLRB, LY96, FRMD8, PLXNA4, HEG1, ITGB3, HRCT1, CCDC149, CDKN2B, HAPLN3, CCDC141, LPL, COL13A1, ADGRE2, MAN1C1, FMO2, F2RL3, SGPL1, CPED1, PIK3CG, KBTBD11, IL18BP, IFI44, GOLM1, OLFM1, LMBR1L, ALPK2, CCDC85A, TNS1, RFLNB, RIN2, ETS1, HIP1, HSPA2, BDH2, OLFML2B, MTUS1, IPCEF1, FYN, NEK10, SH3BP2, ZG16B, NDRG4, ENG, TIMP1, NICOL1, EPB41L5, APOL3, TBXAS1, CD163L1, MFAP3, ADAMTSL1, DCP2, ADD3, SIRPB2, HSP90B1, PTBP2, ARHGAP4, ADAMTSL2, FOXP1, TBX18, DERL3, PLPP2, GNG10, PLAAT4, ADGRF5, AIFM2, SLAMF8, FAS, PLLP, ADAMTS7, EPB41L4B, FSD1, SREBF2, GALNT15, SLC26A6, MMP14, EPHX4, KLHL6, NCKAP1L, PMVK, EPHB1, CTSB, RDX, CDH26, TMEM26, GBP5, RFX8, N4BP3, ARL15, CETP, IFI16, RAB3IL1, LRIG1, GPCPD1, FAM124B, PPARG, IFITM3, DNMT3A, ADGRE5, FERRY3, GNB4, AFF3, SERPINE2, SAMD9, DRC11, TUBB4B, ADA2, SLC15A3, STING1, PPM1F, CD40, OIT3, EPHX1, ARHGEF15, S100A9, ALCAM, SPARC, FAP, PDIA4, SYTL1, STAB1, WWTR1, HHIP, FIGN, MANF, SLC6A17, GRAMD1A, ATP11A, BAIAP2, TFEC, ACAT2, GCNT2, KCNJ2, NAV2, TUBB3, LOX, PGF, HAVCR2, ZNF703, FAM167B, GIMAP2, PPP1R16B, EEF1A2, ABHD17C, ACO1, GRK5, PHLDA3, CYTH4, SIGLEC9, JAK3, GREB1L, AMIGO2, FKBP7, PCOLCE, CBLB, TMEM18, BTN3A2, TNFRSF10C, CD53, PIP4K2A, PSMB10, RCSD1, HDAC1, RMND5B, BATF3, RPS6KL1, HMOX1, GPX4, DYRK3, CMTM7, ADAM19, FGFRL1, CD82, UBA7, CHST1, SELPLG, ATOH8, TXNDC5, EPS8L1, CHST7, SAPCD2, SLFN5, DMD, CYTL1, ADRB1, CAVIN3, ADAM28, CLU, RALA, LGALS9, KIF17, NYAP1, ADPRH, CPT1C, TTC3, FKBP11, MTARC2, UNC5A, CALCRL, ZNF708, IFITM2, P2RY6, ATP9A, GABRE, GSDMD, ITGAV, SAMHD1, SDC4, CHST11, SLCO2A1, TSPAN11, GLT8D2, SFRP1, MEF2C, SYT11, RAB15, RTP4, INSIG1, ITGA9, PRKAG2, GASK1B, FLI1, C11orf52, KCNQ3, SLC35F5, GBP1, BAMBI, PYGB, IL7, CISD1, NRXN2, CXCR4, TMEM255B, KIF21B, RAI14, APOL1, IL4R, CLTB, TJP2, BCL7A, CASP10, ISG15, ACSF2, UNC5B, TMEM164, ABCG2, CASP7, VAT1L, ETFDH, CLIC3, CORO1A, PTGIR, MYO1B, PHLPP1, DDX60L, AKR1C1, UBD, BDNF, CTHRC1, APP, PRKCD, HPSE, HLA-F, TSPAN6, DHCR24, PDE6D, TMEM229B, C19orf33, ITGA1, APOL2, GAA, DIPK2B, SMYD2, GIMAP5, CEBPB, ATP23, LDB2, RAB29, SLC4A7, ACP5, LCP2, TTLL7, PRR5L, PCDH17, RASGRP3, PYROXD2, SLC27A3, CEMIP2, SLC18B1, RUBCNL, CD200, PC, TTPAL, ARHGAP6, DOCK8, CD151, RCN3, CNPY2, PRSS3, HLA-B, DMRTA1, LMO2, MLPH, CD276, CDC25B, CD14, ACAT1, PLP2, SH3TC1, GPC6, MAP4K4, THRA, HYAL4, CDA, DAB2, EBP, DDIT4L, RAB3B, PGRMC2, ATP11C, LAPTM5, TIGAR, NOS2, PODXL, MRPL17, VLDLR, FADS2, IRF9, CD300C, RIMS1, FDFT1, MYEF2, MNMIP1, ENPP1, CTSL, HOXB9, TNFSF4, TRIB2, TCTN3, PCED1A, CARD16, PTPRS, CCL21, CBFB, IFFO1, LYPD1, THEMIS2, DYRK4, ECSCR, GRN, PLEKHO2, NR3C2, TMEM100, SULF2, DNAJB11, PITPNC1, ANGPT2, ATP2B1, MOCS1, UBE2J1, ARHGEF37, KLHL3, MDK, GIMAP4, PSG4, ACKR3, NNMT, ERG, MYEOV, CX3CL1, SCHIP1, PPIB, ADIPOR2, A2M, SIGLEC12, IFI30, KIF26B, HYI, JUP, HS2ST1, SHFL, LAPTM4B, FCGR2A, DTNBP1, HMGA1, SVIL, ASB9, BEX1, RASSF4, CD93, PSME2, PRRG1, MME, BACE2, CASP4, CNTNAP1, PROS1, IL3RA, HIP1R, CABP4, SIPA1, SFMBT2, CNN3, CRISPLD2, MMP2, MYL9, CDKN1C, KRT18, BCL6B, ITGA4, GAREM1, EPHA1, TMTC4, UBE2E1, SOCS2, GPR162, PDIA3, G0S2, RNF144A, SEMA3B, NYNRIN, IGFBP7, ST8SIA4, OMG, CTSS, KLHL2, FLT1, SHROOM4, CSF2RB, SLC6A15, HLA-DMA, SH3BGRL2, CYBA, PDIA6, MECOM, OAS2, ALDH6A1, PLVAP, IGFBP4, CYBC1, PKIG, MYO1E, HEXA, NLRC5, RAB31, GIMAP6, BCAR3, LXN, HIF3A, CXCL11, WAS, RGL1, PSMB8, KSR2, THSD7A, TOM1L2, GIMAP8, WNT4, AMOTL2, CDKL1, EPN2, IGFBP6, P2RY8, NR5A2, NUPR1, KRT7, PTPRE, FAM107B, KCNN3, MEST, RHOJ, MCTP1, ANKRD6, IFIT5, PTPRF, TAP2, KCNN2, MAOA, PGS1, PLA1A, CLEC2B, FGF2, CCL7, LIPA, IFI35, BMP4, HLA-G, JADE1, SHE, B2M, SIM1, PIGK, HLA-A, CSRP1, MYOM1, SLC9A9, PCDH12, POPDC3, RASGRF2, TMC4, MMP1, PARP14, ATP8B1, IRS1, OAF, SRD5A3, GLIS3, SLFN12, LPCAT1, ANXA3, LGMN, GK5, ADIRF, ATP1B1, PDPN, C1QTNF6, DHRS3, ODF2L, GIPC3, CLIC2, FOXP4, RNF213, STAC, ABTB2, TLR2, NHSL2, EML2, LGI2, KCNAB2, DISC1, THRB, WSCD1, CDKN2C, BTBD6, SAMD9L, KANK1, DGKD, SH3PXD2B, PCSK6, STARD10, DYNLT5, GPR68, VKORC1L1, DNAJC12, PALD1, TEAD4, SYDE2, RPP25, DPYSL3, NMT2, BCAN, B4GALT5, SERPINB9, SEMA7A, CFI, NTAQ1, SCN1B, PNP, GALNT18, JAM3, TRIM38, MKNK2, CEP112, UNC13B, KLRC2, FAM171B, DLL4, VASH1, AKR1C2, CAV1, FADS3, C1orf115, FHL1, TCF4, TLNRD1, STC1, UBE2L6, MINDY1, ADCY4, CD74, KCNK7, C2CD2, LYVE1, MYO1C, PTP4A3, SORBS2, ABCG1, DYSF, NID2, TFPI2, PKP2, TGFB3, SLC35B4, TMT1A, SEMA3G, IL17RE, IRS2, ADD2, BOK, ZNF267, SH3PXD2A, DTX3L, GPRIN3, LBH, HLA-DRB1, PAK4, HECW2, ENTREP1, PDGFA, CRYAB, ARRDC3, FES, PHEX, HLA-DRA, EXD2, RAB27A, INSC, EXOC3L1, FZD5, CEMIP, ACVRL1, TNFSF18, SCMH1
Column: ppat.1006844.s005.xlsx-MASTER-Unnamed_1
Caption: similar enriched functions, especially in glucose metabolism disorder and lipid functions (Fig 9C and **S5 Table**)  Comparison of gene expression and functions with other in vitro studies.(XLSX)  Click here for additional data file

Genes (651): ALCAM, RAB3B, LMO2, SLFN5, GIPC3, NICOL1, RASGRF2, ZDHHC3, SEMA3G, GIMAP6, EPHA1, CORO1A, MMP2, ECSCR, IFITM3, RASGRP3, PDE6D, TMEM18, ISG20, KLHL3, UNC5A, DHCR24, MYO1B, PDIA3, CYTL1, TTPAL, HLA-A, CDKN2C, EPHB1, ARHGAP6, PHLDA3, ATP8B1, TGFB3, DAB2, PCDH12, MANF, E2F2, TIMP1, TMC4, HIP1R, HLX, CSRP1, DERL3, A2M, RAI14, SHFL, NUPR1, SIM1, SGPL1, DISC1, FADS2, PHEX, TRIM38, GPC6, GK5, AFF3, MINDY1, PCDH17, IRS2, GNB4, IFFO1, NTAQ1, NCKAP1L, HSPA2, JAM3, CALCRL, SREBF2, KCNJ2, MNMIP1, INSC, HLA-G, CYBC1, KCNAB2, PSMB10, PSMB8, PLA1A, UBE2J1, ZNF708, TJP2, ADD3, THRA, EPHX4, KIF26B, GPCPD1, PGRMC2, HAVCR2, PIK3CG, GRN, RFX8, EXD2, EXOC3L1, FAM171B, EXOC3L2, PLA2R1, G0S2, HYI, KSR2, FAM124B, APOL3, CASP7, BCL6B, NRXN2, TCTN3, HSP90B1, C19orf33, ISG15, BDH2, SIPA1, KLRC2, ADAM28, DCP2, SLC26A6, DYNLT5, ITGB3, APP, MCTP1, FAM107B, PCOLCE, MMP1, CHST11, SCMH1, CCDC141, TBXAS1, NMT2, IFITM2, FZD5, FADS3, RAB15, TRIB2, CBLB, GIMAP2, NYNRIN, PPIB, GIMAP1-GIMAP5, MRPL17, ATP1B1, LYPD1, MECOM, PSME2, FOXP1, IL7, AMOTL2, FIGN, KBTBD11, PCED1A, LXN, ATOH8, CPED1, PDIA4, PRRG1, LGALS9, CASP10, RAB29, MEST, NID2, HMOX1, PNP, TNFSF4, TMEM164, PLAAT4, PHLPP1, VAMP5, OMG, CFI, HLA-DRB1, GLRB, MKNK2, SRD5A3, ITGAV, UBA7, LPCAT1, IGFBP7, CISD1, IRF9, EBP, UBD, ENPP1, POPDC3, GPR68, MAOA, FMO2, DTNBP1, IL17RE, PARP14, STING1, CCDC85A, C2CD2, HS3ST1, PTPRE, SERPINB9, F2RL3, C1QTNF6, CDH26, KANK1, TFPI2, SVIL, EPS8L1, HRCT1, TAP2, ANKRD6, TOM1L2, TTC3, IFI30, COL13A1, GAA, MTUS1, CRYAB, NDRG4, ACAT2, SCHIP1, GAREM1, BTN3A2, CDA, AKR1C1, SDC4, FHL1, CCL7, ADIPOR2, FAM167B, CARD16, PPM1F, NHSL2, LY96, PC, KLHL6, OAS2, SH3TC1, MFAP3, BMP4, TMEM229B, EPB41L4B, HIF3A, STC1, ZNF703, DTX3L, ABCG1, LOX, TMTC4, CD151, THEMIS2, ADPRH, CD93, WSCD1, TMT1A, VASH1, FLT4, KCNN2, ADAMTS7, SHE, TUBB3, IFI35, MLPH, HEXA, PGS1, BCL7A, PTPRS, CHST1, RPP25, CYTH4, HDAC1, LRIG1, TNS1, JAK3, BEX1, FCGR2A, CAVIN3, THSD7A, RIN2, NR5A2, SYT11, APOL1, DYRK4, TTLL7, PLLP, SORBS2, IFIT5, P2RY8, STAB1, MDK, MMP17, LGI2, CDKL1, DIPK2B, MAN1C1, GPX4, OIT3, FKBP11, APOL2, SAMHD1, CDKN2B, SECTM1, IGFBP4, FLT1, TXNDC5, FOXP4, CDC25B, DGKD, SLC35B4, ASB9, TMEM100, GCNT2, PTGIR, CLTB, TNFSF18, B2M, DDX60L, SPARC, KRT18, ALPK2, NOS2, TUBB4B, IPCEF1, ST8SIA4, ARL15, CD74, UNC13B, TEAD4, RDX, CD276, DPYSL3, ABTB2, PTP4A3, ADGRE2, RAB27A, SLC6A17, KIF21B, PRR5L, CXCL11, CEP112, CD163L1, ODF2L, TRIM22, SYDE2, SLAMF8, PRKCD, ENTREP1, CNN3, SEL1L3, HMGA1, LYVE1, SLFN12, S100A9, TIGAR, ERG, SFMBT2, OAF, CD53, ARHGAP23, FYN, SH3BGRL2, STARD10, PIP4K2A, RPS6KL1, VKORC1L1, ADD2, RIMS1, BCAR3, CNPY2, ATP11C, SAMD9L, EEF1G, WWTR1, DMRTA1, EEF1A2, SLCO2A1, PDPN, PALD1, OLFML2B, MAP4K4, PDGFA, RXRA, NOTCH1, TFEC, LMBR1L, ACAT1, TMEM200A, NAV2, C11orf52, LBH, ENG, ETFDH, CNTNAP1, SLC35F5, LAPTM4B, GOLM1, GSDMD, DYRK3, LCP2, BAMBI, MYO1C, AKR1C2, RMND5B, RTP4, B4GALT5, MYO1E, UNC5B, RAB3IL1, DNAJB11, SIGLEC12, PPP1R16B, DNAJC12, ATP9A, ACKR3, PKIG, FKBP7, NEK10, ZNF267, ITGA1, TMEM26, CSF2RB, SH3PXD2A, KRT7, GLIS3, HIP1, SH3BP2, C1orf115, BCAN, ABHD17C, GASK1B, CD200, KLHL2, CXCR4, PRSS3, RALA, ADGRF5, THRB, ARRDC3, PAK4, RCSD1, ITGA9, GIMAP8, SEMA3B, CD40, SFRP1, HYAL4, DHRS3, HOXB9, SHROOM4, UBE2E1, SH3PXD2B, EML2, GRK5, SIGLEC9, SIRPB2, ARHGEF15, PRKAG2, NYAP1, CD82, PDIA6, JUP, EPB41L5, SLC9A9, WNT4, CEMIP2, RGS3, ADRB1, BACE2, GREB1L, FAP, EPN2, MYEOV, PIGK, ARHGEF37, PSMB9, SLC15A3, CCL21, IFI44, RUBCNL, PGF, MOCS1, KIF17, FAS, PLPP2, GBE1, ADCY4, PLVAP, CLIC3, VLDLR, KLF15, HEG1, FDFT1, KCNQ3, ANXA3, TSPAN11, KCTD17, BOK, SOCS2, AIFM2, SLC6A15, HLA-DRA, GALNT18, CLIC2, CX3CL1, GNG10, ACSF2, CTSL, CDKN1C, HS2ST1, LGMN, FLI1, SERPINE2, TCF4, PTBP2, RAB31, CETP, N4BP3, DDIT4L, P2RY6, TBX18, NLRC5, HLA-F, CYBA, KCNN3, RNF213, MME, LDB2, SLC4A7, GRAMD1A, DRC11, FERRY3, RFLNB, ACO1, PYGB, PROS1, SAMD9, TLNRD1, PCSK6, MYL9, IRS1, NR3C2, DLL4, LIPA, GPRIN3, FSD1, SMYD2, NNMT, TNFRSF1A, CMTM7, ADIRF, CD14, HLA-DMA, CABP4, ADAM19, ETS1, IGFBP6, GPR162, CBFB, HHIP, IL18BP, TLR2, STAC, DMD, INSIG1, CCDC69, SEMA7A, PYROXD2, CLEC2B, CTHRC1, ANGPT2, CRISPLD2, TRNP1, SYTL1, PITPNC1, DYSF, ITGA4, HPSE, SLC27A3, EPHX1, HAPLN3, ATP2B1, RCN3, FES, IL3RA, AMIGO2, PPARG, RGL1, WAS, RNF144A, CASP4, MTARC2, LAPTM5, VAT1L, IFI16, UBE2L6, FRMD8, TMEM255B, PMVK, ANG, GIMAP4, GALNT15, ADA2, MYOM1, SAPCD2, SCN1B, CAV1, MYEF2, SLC18B1, PLEKHO2, GABRE, PSG4, IL4R, PTPRF, GLT8D2, CLU, PKP2, MMP14, FGFRL1, LPL, BAIAP2, SELPLG, KCNK7, JADE1, ACP5, CD300C, CEMIP, GBP1, BDNF, ACVRL1, CTSS, ADAMTSL2, RHOJ, ATP23, PLXNA4, CTSB, PODXL, GJD3, HLA-B, PLP2, DOCK8, ZG16B, CCDC149, OLFM1, TSPAN6, ARHGAP4, GBP5, BATF3, CEBPB, FGF2, MEF2C, WASF3, CHST7, BTBD6, RASSF4, DNMT3A, ABCG2, ADAMTSL1, CPT1C, ATP11A, HECW2, ALDH6A1, SULF2
Column: ppat.1006844.s005.xlsx-MASTER-Unnamed_2

Genes (7): PALD1, CRYAB, ADIPOQ, GAPDH, ADAM19, TIE1, ITGA9
Column: ppat.1006844.s001.docx-0-Host_gene
Caption: reaction contained 20 ng of cDNA with primer pairs for the respective host genes (**S1 Table**)  Primers for real time-PCR validation.(DOCX)  Click here for additional data file

Genes (177): CIDEC, SCN7A, LYN, GHR, FASN, NOX4, PLIN5, AGPAT2, CHGA, ADORA1, PDE3B, AQP7, FAH, ACACB, PPM1F, CUX2, PGF, PDZK1, ANGPT2, NPC1L1, AP1M2, CYP46A1, FCGR1A, NTRK1, PNPLA3, BTC, AQP5, SIGLEC7, ALOX15, TSPAN18, PHEX, PDE11A, CA6, GABRA4, CDSN, LIPE, THRSP, SERPINE2, CA3, DEGS2, IL2RA, TMEFF2, NR2F1, FCMR, LRP1B, GRIA4, MAOB, GLYAT, CES1, ENHO, GPAM, ACADL, AWAT2, ADRB1, PRKCQ, SEMA3A, ST8SIA4, MLXIPL, CCKBR, PDPN, ALOXE3, SLC2A4, CETP, TCF21, IL24, RBP4, FABP4, MEST, ANGPT4, FFAR3, TG, TF, FCGR3A, ERFE, LPL, SORBS1, CDKN2A, ELOVL3, TYRO3, SULT2B1, ADIPOQ, PCK1, SCD, PCSK9, IPCEF1, HSD17B13, RGS4, SSTR1, SLURP1, PNPLA2, CNTFR, GPD1, CIDEA, CA9, ACSBG1, GRIN1, ALDH2, BMP5, ATP1A2, OBP2B, PDE8B, TRARG1, CHRNA7, PFKFB1, ABCD2, LY6G6C, CTLA4, ADRA2A, FPR1, SCN9A, PNPLA5, INHA, POU6F2, STC1, ACSL1, FASLG, NOS2, CMKLR2, PROX1, TBXA2R, ADRA1A, ALOX15B, RXRG, GRM8, DGAT2, KLF15, ACVR1C, HYAL4, ABCC6, SLC4A4, MAOA, LGALS12, FADS2, CYTL1, CYP4F2, EXTL1, MMP3, CYP19A1, APOB, FABP7, CHRM1, SAA2-SAA4, KCNG2, MAPK10, RDH5, LCN2, HMGCS2, PRKAR2B, SERPINA3, PCSK1, G0S2, COL22A1, NPY5R, KCNQ1, CD5L, COL10A1, GPT, ADCY5, TNFRSF4, KLB, LEP, C6orf15, CFTR, TTPA, PIEZO2, FA2H, MOGAT2, AOC3, CALHM6, PLIN1, EEF1A2, GABRD, PCOLCE2, MMP9, ADCY8, ADH1C, CD80
Column: ppat.1006844.s003.XLSX-Sheet1-Unnamed_0; ppat.1006844.s003.XLSX-Sheet1-Unnamed_2
Caption: 67 genes (73%) with overlap between the 6 lipids functions was noted (Fig 7B, **S3 Table**)  Genes involved in lipid-related functions and/or glucose metabolism disorder in lesions.(XLSX)  Click here for additional data file

Paper: PMC5792027
